Paper: PMC4067350
Gene lists read by software from the paper's tables and supplementary files (Rummagene). Names were converted to human gene symbols, whatever the organism studied; row order is not kept.

Column: pone.0100504.pdf-0-Day_21
Genes (14): CCR4, CYP3A4, GALR1, GZMB, HRG, ID1, MYOD1, NR1D1, PITX2, POU3F3, SULT2A1, TNFRSF17, UGT2B7, WT1
